Paper: PMC3117436
Gene lists read by software from the paper's tables and supplementary files (Rummagene). Names were converted to human gene symbols, whatever the organism studied; row order is not kept.

Column: v1.xml-Table_1-Gene
Genes (12): ACADS ANKFN1 CHST11 FTO KATNAL1 KYNU LGR5 MICAL2 PIM3 RPS6KA2 STAM UCHL5
